Paper: PMC6691586
Gene lists read by software from the paper's tables and supplementary files (Rummagene). Names were converted to human gene symbols, whatever the organism studied; row order is not kept.

Column: thnov09p5149s4.xlsx-Hot_spot_mutations_examples-Mutatiom_profile_Gene
Caption: Table S3  Click here for additional data file
Genes (8): AKT1, BRAF, DDX3X, EGFR, FLT3, NF1, NFE2L2, TP53
